Source: Rummagene, which extracts columns of genes from supplementary tables. Genes are given as human symbols even where the study used another organism, and not in the table's order.

Genes (13): CHRNA2, CHRNA4, CHRNB2, CPA6, DEPDC5, GAL, GRIN2A, KCNT1, LGI1, NPRL2, NPRL3, RELN, SCN3A
Column: medgen-34-3-medgen-2022-2143.nxml-Table_1-Gene

Genes (8): AKT3, DEPDC5, MTOR, PIK3CA, RHEB, SLC35A2, TSC1, TSC2
Column: medgen-34-3-medgen-2022-2143.nxml-Table_2-Gene

Genes (8): GABRD, GABRG2, HCN1, HCN2, SCN1A, SCN1B, SLC2A1, STX1B
Column: medgen-34-3-medgen-2022-2143.nxml-Table_3-Gene

Paper: PMC11006248
